Paper: PMC10611644
Gene lists read by software from the paper's tables and supplementary files (Rummagene). Names were converted to human gene symbols, whatever the organism studied; row order is not kept.

Column: 10886_2023_1405_MOESM1_ESM.xlsx-Sheet1-Collections
Caption: A curved aluminum grid (area 32 cm × 32 cm, with **1**)  Supplementary file1 (XLSX 11 KB)
Genes (6): C7, C5, C4A, C2, C3, C6
